Paper: PMC7885876
Source: Rummagene, which extracts columns of genes from supplementary tables. Genes are given as human symbols even where the study used another organism, and not in the table's order.

Column: main.nxml--TCR_CAR
Caption: TCR transgenic T cells can be further amplified by making use of CRISPR/Cas9 technology (**Table 4**)  Redirecting T cell antigen specificity by knocking in transgenic TCRs (tTCR) into the TRAC locusTRACTCRHER2/NeuBOBHA-1MPOPRAMECMVCAR
Genes (5): ARHGAP45 GPR15 MPO NCOR2 PRAME
